Paper: PMC5407610
Source: Rummagene, which extracts columns of genes from supplementary tables. Genes are given as human symbols even where the study used another organism, and not in the table's order.

Column: pgen.1006675.s017.xlsx-T-Overlapped_genes
Caption: Methods. In total, S* identified 660 50kb candidate regions using this procedure (S5 Fig; **S7 Table**)  Regions with Denisovan introgression, identified by S*.(XLSX)  Click here for additional data file
Genes (206): A2ML1 ABCA12 ABCA13 ADCY2 ADRA2A AGAP1 AJAP1 AKAP13 ANO2 AP1S3 APOL6 ARMC9 ASB7 ATP8B4 ATRN ATRNL1 BABAM2 BAZ2B BLTP1 BNC2 BTBD9 C6orf58 CACNB2 CAMK1D CASP8 CAVIN2 CC2D2B CCDC150 CFH CHD2 CHL1 CHSY3 CLMP CNTNAP5 COA1 COBL COL26A1 COL4A3 COQ2 CPNE4 CR1L CTBS CTNNA2 CYP1B1 DCAF6 DCC DEFB110 DHRS7C DIS3L2 DLG2 DNER DOK5 DPP10 DPYD EFNA5 EIF2B3 EPAS1 EPCAM EPHA7 ERBB4 FAR1 FAT3 FCN1 FKBP5 FLT1 FRAS1 FREM2 FSTL5 FYCO1 GALNT13 GALNTL6 GAS1 GFRA1 GPR156 GPRIN3 GRAMD4 GRIA2 GRIN2B HECW1 HECW2 HERC1 ITPR2 JAM2 KAZN KCNK12 KCNT1 KCNT2 KCTD16 KIFAP3 KIRREL3 KLHDC7A KRT23 KTN1 LDB2 LDLRAD4 LIMS1 LIX1 LNPEP LRFN5 LRRC4C LSM14A MACROD2 MAD1L1 MAGI2 MATN2 MDN1 MED10 MFAP5 MLIP MOB3B MON1B MSH2 MSRA MTTP MYO16 MYO5B MYT1L NAALADL2 NALF1 NCALD NCEH1 NCK2 NFIA NOG NOS1AP NRG1 NRXN3 NSD2 NTM NUBPL OLFM1 OPA1 OXCT1 PCSK5 PDCD6 PHACTR1 PIK3CA PITX2 PIWIL2 PKHD1 PKIB PKN2 PLXNA2 PMAIP1 PPARD PPP2R2C PREX1 PRKCA PRKG1 PRKN PRKRIP1 PRP4K PSMA6 PSMC4 PTPRD QSOX1 RBM47 RGS7 RIMKLB RIMS2 RIT2 RMI2 RNASEH2B RNF11 RSPO3 RTN4R SEC24A SEL1L3 SERPINE2 SFTPD SGCZ SHOC2 SIPA1L2 SKAP2 SLC12A8 SLC35F3 SLC35F4 SLC4A10 SLC9A9 SLCO3A1 SMARCA2 SNX8 SORCS2 SORCS3 SPCS3 SPOCK3 STIM2 TACR1 TERB2 TGS1 THEMIS TLN2 TMEM44 TMEM64 TNFRSF11B TP53BP1 TRIM29 TRPM8 TSHZ1 UBR2 UNC80 UTP20 UTRN ZMAT4 ZNF83 ZPLD1

Column: pgen.1006675.s011.xlsx-Supp_table_1-gene
Caption: such SNVs, among which there were 65 nonsynonymous variants that occurred within 58 genes (**S1 Table**)  Nonsynonymous SNVs frequent in Tibetans but not in Yorubans, Han and Europeans.(XLSX)  Click here for additional data file
Genes (58): ABCA13 ACOT2 ALPI ALPP ASPM ATP2B4 C19orf84 COL11A2 CPAP DOK1 EGLN1 FOXD4L1 GDF2 GNG10 GPR15LG HOGA1 HRG IL26 IRF5 KMT2C KNTC1 METTL27 MPHOSPH10 MUC3A MYO5B NBPF11 NKAPL NUTM2B OBSCN OR4C3 PDE4DIP PIGT PKN2 PLPPR3 PPAN PSG4 PTPN23 PYCR1 RAD9A RETSAT RIMBP3 RNF168 ROS1 RTTN SAP25 SCGB1D2 SCGB2A2 SCIN SERPINB7 SLC5A9 SMCO1 TAF3 TAS2R43 TMEM247 TRIM48 ZC3H18 ZFP2 ZNF236

Column: pgen.1006675.s011.xlsx-deprecated_supp_table_1-Gene
Genes (13): ALCAM CASP12 CNTNAP3 DRC1 EEA1 IL23R PRB4 RFX7 SCIN SEZ6L SULT1A2 TTC14 ZFR2
